Paper: PMC12580880 (part 10 of 20)
Source: Rummagene, which extracts columns of genes from supplementary tables. Genes are given as human symbols even where the study used another organism, and not in the table's order.

Column: CAS-116-3066-s010.xlsx-Ovary_down-Ovary_M_41
Genes (380): ACKR1 ACKR2 ACKR5 ACSM2A ACSM2B ACSM5 ADA2 ADCY4 ADCY6 ADD2 ADGRF5 ADGRG3 ADGRL4 ADISSP ADM5 AFAP1L1 AIF1L ALCAM AMDHD1 ANGPT2 ANGPTL4 ANO2 ANXA1 ANXA13 APLNR AQP1 ARB2A ARHGAP17 ARHGAP20 ARHGAP26 ARHGAP31 ARHGEF15 ARHGEF7 ARK2C ARL15 ARRDC2 ASAP2 ASB9 ASPRV1 ATF2 ATP2B3 ATP8B1 BAZ1B BCL6B BEND4 BID BORCS5 BTNL9 C10orf90 C2CD4B CA4 CABP4 CACNG8 CARD10 CASKIN2 CASP10 CBFA2T3 CCDC186 CCDC88C CCL21 CCM2L CCRL2 CD207 CD300LG CD34 CD36 CD44 CD9 CD93 CDCP2 CDH24 CDH5 CDRT15 CERKL CFD CHMP4C CHRNA1 CHST9 CLDN5 CLEC14A CLEC4F CMPK2 CNGA1 COMMD3 COXFA4L2 CPNE2 CPNE7 CTBS CYB5R2 CYB5R4 CYP26A1 CYP26C1 CYP4F11 CYP8B1 CYYR1 DACH1 DCBLD1 DEPDC5 DERA DIPK1B DIPK2B DLL4 DMTN DPEP1 DSC3 DUSP6 DYSF EDNRB EGFL7 EHD4 ENPP2 EPB41L5 EPHA2 EPSTI1 ERG ERICH2 ESAM EXOC6 FABP4 FAM110D FAM124B FAM174B FAM241B FAM81A FBXW8 FGD5 FLI1 FLT1 FLT4 FOXF2 FRMD3 FTCDNL1 FTSJ3 FUT1 FXN GABRA4 GAS2L1 GCNT2 GFRA2 GGTA1 GIMAP1 GIMAP4 GIMAP5 GIMAP6 GIMAP7 GIMAP8 GJA9 GJC1 GPIHBP1 GPR150 GPR173 GPR37 GPR4 GPR75-ASB3 GRAP GRAPL GRPR HEATR9 HECW2 HELZ2 HERC6 HHEX HIGD1B HPGD HR ICA1 IFI44 IFI44L IFI6 IFT38 IL27RA IL3RA INHBB INHBE ISG15 ITGA4 ITGA6 ITPKB ITPRID2 IZUMO1 KANK3 KCNH4 KCNJ2 KCNN3 KCNS3 KCTD16 KDR KIF17 KL KLF11 KLHL22 LCMT1 LCN8 LDB2 LEKR1 LHX6 LMO2 LSM14A LTK MCF2L MCOLN3 MCTP1 MECOM MFNG MGAT4A MGLL MICB MISO1 MMEL1 MMP28 MMRN2 MTCP1 MTFR1L MX2 MYCT1 MYO5C NDRG3 NKX3-2 NOTCH1 NOTCH4 NOVA2 NPDC1 NPR3 NR5A2 NRG2 NUAK1 NUDT1 OAS1 OAS2 OAS3 OASL OR4N4 PADI2 PALD1 PARP12 PARP14 PCDH17 PDCD7 PDE1B PDE2A PDE4C PDGFB PEAR1 PELI1 PGGHG PHOSPHO2 PIEZO1 PIK3C2B PKN3 PLA2G4C PLAC8 PLCG2 PLEKHF2 POU5F1B PPP1CC PPP1R16B PRDM2 PRDM5 PREX1 PRKD3 PRR23A PRSS36 PRSS50 PSRC1 PTPN3 PZP RAB4A RAB8B RAMP3 RAPGEF1 RAPGEF5 RASA3 RASGRP3 RASL10A RASL10B RBBP4 RBP7 RCSD1 REEP2 RGS19 RGS3 RGS5 RND2 RNF125 RNF128 ROBO4 RPAP3 RPGRIP1 RSPH10B RXFP1 S1PR1 SALL1 SASH1 SBK3 SCARF1 SCHIP1 SCRT1 SELE SELP SEMA3A SEMA5B SEMA6B SEPTIN4 SFXN1 SH2D3C SH3BGRL2 SH3BP2 SHANK3 SHROOM4 SIDT1 SIPA1L1 SLC16A10 SLC16A8 SLC25A23 SLC5A10 SLC6A2 SLC9A7 SLCO3A1 SLITRK6 SMAD4 SMIM10L2B SNAI1 SOX17 SOX18 SQOR ST6GAL1 ST6GALNAC1 STAB2 STAT1 STAT4 STEAP1B STK32B STMN3 STX11 SULT1C2 SUPT16H SYT4 TACR1 TAL1 TBX1 TCF15 TEC TEK TFF3 THSD1 TIE1 TM4SF18 TMC7 TMEM273 TMEM41A TMEM74B TNF TNFAIP2 TNFRSF1B TNFRSF4 TRIM38 TRIM47 TRIM72 TSPAN11 TSPAN12 TSPAN15 TSPEAR TSPYL1 TXNRD3 UBQLN3 UNC5A USHBP1 USP18 VEZF1 VIP VPS26C VWF WSCD1 XKR5 YLPM1 ZMYND11 ZNF366 ZNF620 ZNF804A ZSCAN4

Column: CAS-116-3066-s010.xlsx-Ovary_down-Ovary_M_47
Genes (101): AARD ABCG4 ABRACL ADAP1 AIRE ALDH3B1 ARL4D ARSI B3GLCT BRD2 C2CD4D CABYR CALHM2 CAPG CARD16 CASP1 CCDC80 CCL2 CEP170B CGNL1 CHRDL2 CHSY3 CIZ1 CMA1 COL14A1 COPZ2 CPA3 CPNE5 CTSG CTSZ CYBA CYP7B1 DHRS3 EPPK1 ERVFRD-1 EXOC3L4 FZD9 GAL3ST3 GALNTL6 GAS7 GCSAML GNAL GPR161 HDC HMG20B ICOSLG IFT88 KLHL17 LRRC55 M6PR MAPT MESP2 METTL16 MPO MS4A2 MUC3A NAGS NTN3 ORC3 PDE4A PDE4B PLAU PRTN3 RAB15 RAB44 RADX RCAN3 RGPD4 RGS13 RPL39L RPSA2 RTN2 SDC3 SERPINB9 SGMS2 SH3GL2 SLC49A3 SLC68A1 SLFN13 SMARCC2 SMIM43 SNCAIP ST8SIA2 SV2A SVBP SYT17 SYT3 SYTL3 THY1 TM6SF2 TMEM102 TMEM87B TMT1B TNFRSF8 TNFRSF9 TPSAB1 TPSB2 TPSD1 UNC93B1 VSIG1 VWA1

Column: CAS-116-3066-s010.xlsx-Ovary_down-Ovary_M_507
Genes (32): ACAT1 BGLAP CCDC62 CCNA2 COX6C DCAF4L1 DNA2 DNAJC25-GNG10 DNASE1L2 DPH6 FKTN FUCA2 GCNA GDPD3 HINFP HOMER3 LIN52 MYPOP MYT1 PLEKHG5 QRICH2 SLC23A3 SPACDR SULT1A3 SULT1A4 TNFRSF25 TPH1 TRAF2 TRMO UBE4A ZCRB1 ZNF284

Column: CAS-116-3066-s010.xlsx-Ovary_down-Ovary_M_509
Genes (30): ABHD2 ATOSB BLOC1S6 BTF3L4 CARM1 CSK EIF1AX ENTREP3 FASTKD2 GCK KIAA1143 LAT LIN7B MAP3K13 MBTPS2 MED11 NUDT21 PPP1R3G PRKAR1A RARG RNF138 RRN3 SEC63 SLC30A9 SNRNP35 SPNS1 TOP2B TRADD UBQLN4 ZDHHC18

Column: CAS-116-3066-s010.xlsx-Ovary_down-Ovary_M_54
Genes (111): ADCYAP1 ADRA2A AJM1 ALDH1A3 AP1S2 APLP1 ARFGEF3 ARHGEF25 ARSG B3GNT2 BGN C14orf132 C1QTNF1 CD109 CNTN4 CNTN5 COL28A1 COL8A2 CPLX1 CSMD2 CYP27C1 DCLK3 DGKI DHH DOCK11 DOCK9 EDIL3 EGF ELOVL7 ETV1 F5 FAM107B FANCC FGL2 FIBIN FLT3 FN1 FRMD1 FRMD4A GCNT1 GFRA3 GPR176 GRIN2B HAUS7 HDAC9 HIPK2 IGFBP7 IL2RA IQCC ITGA1 ITGB3 ITGB5 KHDRBS3 KLRF1 LARGE1 LCN12 LRRC15 LYN NAV2 NCMAP NFIB NKAIN3 NMUR1 NOG NPTN NSUN6 OPRD1 OSBPL10 OVCH1 PALM2AKAP2 PDCD4 PDZD4 PMEPA1 PNMA2 POLB PRRX2 PTGDR PTPRD PTPRJ RAB6B RAI14 SAMD4A SCUBE2 SLC38A4 SLC41A3 SLX1B SMAD7 SNTG2 SSTR2 ST8SIA6 STAC STARD13 STK38L SUSD1 TAFA1 TENM1 TES THRB TMEM108 TNFAIP8 TNIK TP53I11 TPD52 TRMT9B TRNP1 TSLP TSPAN7 UNC5D WIPF1 WNT2B ZEB1

Column: CAS-116-3066-s010.xlsx-Ovary_down-Ovary_M_55
Genes (84): AGTPBP1 AHCYL2 ANK1 AQP7 AQP9 BAG3 BTBD16 C1orf226 CACNA1D CCDC122 CD1D CEP78 CHI3L2 CLCN5 CYP20A1 DCAF4 DDB1 DTNA EMILIN3 EXTL1 FAM120C FCMR FREM2 GCA GGT5 GLCE GLUD2 GPX3 HAPLN3 HLA-E HMGN3 IER5 IL18R1 IL24 IL4R IRAK3 KANTR KCNT1 KCTD9 KIF1A KIF21B KIF6 LMO4 LRRC56 MARK1 MCUB MGA MMD2 MRO MYO1E NOS1AP NRG3 PARM1 PDLIM1 PKIG PRDM7 PROB1 PRPF19 PTCH2 PXN REV1 RGS8 RNFT2 SGIP1 SKIDA1 SLF2 SNX9 SOX6 SPATA46 SPRY4 SWAP70 TAPT1 TESC TGFB1 THBD THOC5 TMBIM1 TMEM255B TMPPE TNFSF13B TPBG YPEL2 ZBTB2 ZDHHC24

Column: CAS-116-3066-s010.xlsx-Ovary_down-Ovary_M_571
Genes (53): ADRA2B ALS2CL BCAM BIRC3 CABP1 CARNS1 CASZ1 CCDC184 CCDC190 CDH26 CLDN10 CLIC5 CNTNAP3 COX4I2 CRIP1 CRIP2 CYP4A11 EPHA3 FOXS1 FRZB GAD1 GPR146 GPR20 HRC ITGA10 JAG2 JAM2 LGR6 LINGO1 MUSTN1 NMNAT2 NMRK2 NOTCH3 NRGN OR51E1 P2RX1 PDPN PLS3 PPP2R5A RCAN2 SCGB3A1 SCN3A SEMA3G SLC30A8 SLC5A4 SPTB STKLD1 TAC3 TBX2 TEX29 TREX2 TXNDC12 UPK2

Column: CAS-116-3066-s010.xlsx-Ovary_down-Ovary_M_60
Genes (131): AAMP ACACB ACP6 ADCY10 AGRN ALDH18A1 ANO8 ANOS1 ASCL1 ASGR1 ATOH8 ATP11A BCAS4 BOC C1GALT1 C2CD4C C8orf58 CBL CCDC3 CGAS CHCHD7 CLCF1 CLEC1A CMTM7 CNGB3 COL9A2 COL9A3 COLEC12 COX19 CPEB1 CPNE8 CRACR2B CYFIP1 CYGB DESI2 DNAJC22 DOK5 DTX1 ELFN2 ETFRF1 F2R FAM181B FGF20 FIGNL2 FOXP2 GAA GADL1 GEMIN8 GON7 GPHA2 GPR85 GRB10 HEATR4 HIKESHI ID1 ID3 ID4 IL1R1 IL20 IL32 IL36R IQSEC2 ITGA11 ITGA3 KALRN KDELR3 KLHL29 LAMB1 LENG9 LGALS9 LIMS1 MAT1A MBOAT1 MGAT3 MRPS9 MYOZ3 NEDD4 NFKBIE NOL4L NOX4 NRIP2 NUP62CL OAZ2 OLFM1 P4HA3 PAH PITPNM1 PLAG1 PLAUR PLEKHG1 POM121L2 PPIE PPP1R3E PRCD PSD2 PTMA PYCR1 RAC2 RALGAPA2 RASSF9 RFPL3 RGS9BP RND3 RNF186 RRBP1 RXYLT1 SFXN4 SHROOM1 SNAP47 SP140 SPMAP2L SPON2 SPSB1 ST6GAL2 STX18 SYNPO TANC1 TANC2 TBC1D24 UAP1L1 UNC79 UQCC5 USP17L2 USP17L7 VCAN VSTM5 WDFY4 WNT6 XKR6 ZFHX4 ZNG1E

Column: CAS-116-3066-s010.xlsx-Ovary_down-Ovary_M_604
Genes (18): C10orf90 CMPK2 EPSTI1 HELZ2 HERC6 IFI44 IFI44L IFI6 INHBE ISG15 OAS1 OAS2 OAS3 OASL PARP12 PARP14 STAT1 USP18

Column: CAS-116-3066-s010.xlsx-Ovary_down-Ovary_M_617
Genes (43): ABR ADH4 AKAP19 CD82 CDA DNASE1L3 EDN1 FOXF1 FSIP2 FXYD3 GFOD1 GPR55 HYAL1 IL17RE ITGB4 KCNJ11 KCNQ3 KIAA1586 LAMA5 LGI4 LRATD2 LRRC70 MICALL2 MOB2 MPL MPPED1 MPZL2 NQO1 NXN OSBPL6 P2RY2 PACRG PAQR4 PCDH1 PDE9A PHLDA2 RAB3D RASAL2 RNF144B S1PR5 SEMA3F SH3TC1 USP44

Column: CAS-116-3066-s010.xlsx-Ovary_down-Ovary_M_629
Genes (50): AARD ABRACL AIRE ARSI B3GLCT CALHM2 CAPG CARD16 CASP1 CCDC80 CCL2 CGNL1 CHRDL2 CHSY3 CIZ1 COL14A1 COPZ2 CPNE5 CTSZ CYBA CYP7B1 DHRS3 EPPK1 FZD9 GALNTL6 GAS7 GPR161 LRRC55 M6PR MPO MUC3A NAGS PDE4B PLAU PRTN3 RAB15 RCAN3 SDC3 SERPINB9 SGMS2 SH3GL2 SLFN13 SMARCC2 SNCAIP SVBP THY1 TMEM87B TMT1B TNFRSF8 VWA1

Column: CAS-116-3066-s010.xlsx-Ovary_down-Ovary_M_650
Genes (62): ADCYAP1 AJM1 ALDH1A3 AP1S2 B3GNT2 BGN C14orf132 CD109 CNTN4 CPLX1 CSMD2 DCLK3 DGKI DHH DOCK11 EDIL3 ELOVL7 ETV1 F5 FAM107B FANCC FIBIN FLT3 FN1 GCNT1 GFRA3 GPR176 HAUS7 HDAC9 ITGA1 ITGB3 KLRF1 LCN12 NCMAP NKAIN3 NMUR1 NPTN NSUN6 OPRD1 OVCH1 PALM2AKAP2 PDCD4 PDZD4 PTGDR PTPRJ SCUBE2 SMAD7 SNTG2 SSTR2 ST8SIA6 STAC STK38L TENM1 TES THRB TNFAIP8 TP53I11 TRMT9B TRNP1 TSLP TSPAN7 WIPF1

Column: CAS-116-3066-s010.xlsx-Ovary_down-Ovary_M_673
Genes (78): ACP6 ADCY10 AGRN ANO8 ANOS1 ASGR1 ATP11A BCAS4 C1GALT1 C2CD4C CBL CGAS CHCHD7 CLCF1 CLEC1A CMTM7 CNGB3 COL9A2 COX19 CPEB1 CYFIP1 CYGB DESI2 DNAJC22 DOK5 DTX1 ELFN2 FGF20 FIGNL2 FOXP2 GAA GPHA2 GPR85 GRB10 HIKESHI ID3 ID4 IL1R1 IL20 IL32 IL36R ITGA11 KALRN KDELR3 KLHL29 LAMB1 LENG9 LIMS1 MAT1A MGAT3 NOL4L NOX4 P4HA3 PITPNM1 PLAG1 PLAUR PLEKHG1 POM121L2 PPP1R3E PTMA RALGAPA2 RFPL3 RND3 RNF186 RXYLT1 SFXN4 SPON2 SPSB1 ST6GAL2 TANC1 TANC2 TBC1D24 UAP1L1 UQCC5 USP17L2 USP17L7 VCAN XKR6

Column: CAS-116-3066-s010.xlsx-Colon_up-Colon_M_109
Genes (49): ABHD4 AFF1 BRAP CDYL CRBN CREBRF DENND5B EPG5 FBXO31 FMR1 FOXJ3 HBP1 HELZ IP6K1 ITSN2 KDM3A KLHL24 LRP6 MOB1B N4BP2L1 NATD1 NIPBL NUB1 PELI2 PHF3 PHIP PIK3C3 PUM1 RAD21 RSF1 SCAMP1 SEC24B SLU7 SMC3 SOS1 STAG2 STAU2 SYPL1 TCF12 TOPORS TSLIG2 UBXN7 VPS13C WIPI2 ZBTB1 ZBTB44 ZFYVE1 ZFYVE26 ZNF292

Column: CAS-116-3066-s010.xlsx-Colon_up-Colon_M_198
Genes (18): AKAP8L ATG9A BCAS3 CALCOCO1 CDIPT CRAMP1 FOXO4 HAGH KDM4B LMBR1L NFE2L1 NFKBIL1 PINK1 TBC1D17 TMEM115 TMEM232 ULK1 WDTC1

Column: CAS-116-3066-s010.xlsx-Colon_up-Colon_M_260
Genes (21): ADARB2 ANKRD33B ARRDC2 ASCC1 BCL2 CASTOR1 CX3CR1 FGF22 FKBP5 KLF15 OGFRL1 PDK4 SAMHD1 SESN1 SLC25A18 SOX13 SYTL4 TMT1A TSC22D3 TXNIP ZBTB16

Column: CAS-116-3066-s010.xlsx-Colon_up-Colon_M_35
Genes (37): ADARB2 ANKRD33B ARRDC2 ASCC1 ATOSA BCL2 CASTOR1 CEP57 CORO6 CSTF3 CX3CR1 ECE1 FGF22 FKBP5 HAPLN2 HIF3A IP6K3 KLF15 MBTD1 OGFRL1 PDK4 PIK3IP1 PIK3R1 SAMHD1 SESN1 SLC25A18 SOX13 SUN2 SYTL4 THUMPD1 TMT1A TSC22D3 TXNDC16 TXNIP ZBTB16 ZHX3 ZMYND8

Column: CAS-116-3066-s010.xlsx-Colon_up-Colon_M_987
Genes (17): ARHGAP18 ASB9 ATF4 DTNBP1 GPRIN3 ILKAP MBNL3 MED10 NRF1 RANBP3 RUFY1 SCAF1 SEMA5A SYT17 TBC1D32 TLE2 UBE2I

Column: CAS-116-3066-s010.xlsx-Colon_down-Colon_M_1004
Genes (201): ABHD17B ABI1 ABLIM2 ACOT2 ACVRL1 ADGRG1 ADRA2A AGPAT5 ANAPC16 ANKS3 ANXA2 APAF1 APMAP ARL6IP1 ARPC1B ARPC3 ASRGL1 ATG3 ATP1B3 BCL10 BST1 C1GALT1 CAPZA1 CARD16 CASP1 CASP10 CASP8AP2 CBY1 CCDC30 CCDC66 CCNL2 CCRL2 CDA CEMIP2 CEP162 CEP44 CLDN1 CLIC1 CNOT8 COPS7A CPD CTH CUEDC2 CXorf38 CYRIB CYSTM1 CZIB DACH1 DHX35 DIAPH1 DMTF1 DNAJC19 DNMT3A EAF1 EBPL EHD4 EIF2D EIF4ENIF1 EML4 EPHA2 ERCC3 F11R FAM107B FAS FIP1L1 FKBP1A FRMD4B FZD8 G6PD GABRE GCA GCH1 GLRX GNG5 HIRIP3 HMGA1 HMOX2 ICOSLG IL36R INPP1 IPMK IVNS1ABP KIAA0753 LACTB LENG8 LIN7C LITAF LRRC47 LRSAM1 LUC7L3 MACROH2A1 METTL22 MLKL MPZL2 MTERF2 MTNAP1 MTSS1 MYL12A MYL12B MYO1B MYO1E NECAP1 NECAP2 NIPA2 NISCH NRBP1 NT5C3A NT5M NUDCD3 NUDT4 NUDT4B NUP50 OSTF1 PAFAH1B2 PARP16 PDCD7 PDLIM1 PGD PHLDA2 PIGP PLA2G7 PNISR PNP POGZ POR PRDM11 PRKRIP1 PRX PTBP3 PTP4A1 R3HCC1 RAB20 RCOR1 S100A16 SCARF1 SEC11A SEPTIN11 SGF29 SGPP1 SGSM2 SH3BGRL3 SH3KBP1 SLC1A5 SLC2A1 SLC31A1 SLC71A2 SNAPIN SNRNP70 SNTB1 SOX4 SRSF9 SSTR2 SUPT20H TAGLN2 TALDO1 THYN1 TMA7 TMEM120A TMEM17 TMEM258 TMEM268 TMEM33 TMSB10 TMSB4X TNFRSF10A TNFRSF11B TOM1 TOM1L2 TP53I11 TPK1 TPM3 TRMT10B TSPAN13 TXNDC12 TXNDC9 TYRP1 UBAP2 VN1R1 VPS45 WASHC3 WDFY1 WIPI1 XRCC1 YWHAE ZFP2 ZKSCAN7 ZNF133 ZNF135 ZNF217 ZNF32 ZNF362 ZNF48 ZNF501 ZNF528 ZNF546 ZNF585A ZNF585B ZNF658 ZNF875 ZSCAN26 ZSCAN30

Column: CAS-116-3066-s010.xlsx-Colon_down-Colon_M_103
Genes (79): AAGAB ACP1 AK2 ANKH AP1AR ARF6 B3GNT2 B3GNT5 C16orf86 C3orf38 CA13 CCDC180 CCDC47 CCNC CDC42 CEBPG CEP164 CMTM6 COP1 CSNK1G3 CYB5R4 CYCS CYFIP1 DGUOK DHRS7B DHX15 ELF1 EOLA2 FAM120A FDX1 FNIP2 GCLM GPANK1 GTF2A2 IFFO1 KIAA1328 LEMD3 MAP3K13 ME2 MGAT2 NRIP1 ORAI3 OSBP OXSR1 PDCD10 PLEKHF2 PRELID1 PRELID3B PRKCI PRPF38A PSMA6 RAB5IF REM1 RFFL RNF138 RNF215 RPS6KA3 SELENOS SERPINB1 SPTLC1 SYAP1 TCTN2 TFG TFRC TM9SF3 TMEM183A TUFT1 TXNDC11 UBE2A UBE2D2 UCK2 VDAC1 VENTX WSB2 YWHAB YWHAZ ZNF665 ZNRF2 ZUP1

Column: CAS-116-3066-s010.xlsx-Colon_down-Colon_M_1036
Genes (19): BTBD8 CD63 CHCHD2 CNOT9 DNMT1 EIF5A EIF5AL1 ENO1 FBXL4 GRPEL1 LDHA MIF NME1-NME2 OPHN1 PCMTD2 PGAM1 PSMB3 SNRPB TBC1D5

Column: CAS-116-3066-s010.xlsx-Colon_down-Colon_M_126
Genes (91): ABHD10 ADAR ALPK1 APOL1 APOL2 APOL6 ATP2A2 B3GAT3 BCL3 CBFA2T2 CD274 CD82 CDC7 CDK2 CGAS CHAF1B CLSTN3 CNST CPSF4 CSNK1D CTNNB1 DNAJC25 DTX3L ELK4 ELOA EML3 EVL FLOT2 G3BP1 GALK1 GALNT14 GBP1 HAUS7 HELB HELZ2 HILPDA HIVEP3 HNRNPF HPGD HRH1 HSD17B7 IL18BP IMPDH1 INTS10 IRF1 IRF9 LDLR LTBR MTHFD1L MTHFR MYORG NARF NMI NOD1 NUCB1 NUFIP2 OTULIN PARP14 PARP9 PATL1 PLAAT4 POLD3 PPARD RAB27A RASL11A RCN1 RDH10 REC8 RFC2 RNF103 SBNO2 SECTM1 SETDB2 SHC1 SHFL SHISA5 SLC22A4 SLC39A1 SLC39A14 SSBP4 STAT1 SULF2 SUSD6 TEAD4 TIFA TNFRSF1A TNFSF14 TNIP2 UBE2L6 YIPF1 ZC3HAV1

Column: CAS-116-3066-s010.xlsx-Colon_down-Colon_M_136
Genes (217): ABTB1 ACTR3 AFDN ALYREF ARF1 ARF4 ARHGDIA ARPC2 ARPC5L ASH2L ATP6V0C ATXN7L1 BACC1 BAZ1A BID BIN3 BTBD8 C20orf203 CAP1 CAPRIN1 CCDC121 CD63 CDC37 CDC42EP1 CENPN CFAP44 CHCHD2 CMC2 CNOT9 CSNK1G2 CTDP1 CTNNA1 DET1 DGKD DHFR2 DIABLO DIS3L DNMT1 DOT1L DRC3 E2F3 EFCAB7 EIF4E EIF5A EIF5AL1 ELK1 EMC3 EMC4 EMC7 ENO1 ENTPD7 EPRS1 ERCC6 ERH ETFBKMT EXOC4 EZH1 FAM217B FAXDC2 FBXL20 FBXL4 FBXO5 GAR1 GATAD2A GNAI3 GNB2 GNPNAT1 GRPEL1 GSTM2 GTPBP2 H2AZ1 HMGN3 HNRNPAB HNRNPH1 IFIT1 IFNAR1 IFT80 IKZF2 IL11RA ILF2 IRAK1 IRAK1BP1 ITIH4 KBTBD6 KBTBD7 KBTBD8 KLHL33 KPNA2 LARP1B LAT LDHA LHPP LRP8 LRRC37B LRRC59 LRRC75B LTAP1 LZTFL1 MAGOH MAPKAPK2 MARVELD1 MCOLN3 MFAP3 MIF MROH7 MTA2 MYH9 NACC1 NECTIN2 NFE2L2 NFKBIB NIBAN2 NME1 NME1-NME2 NME2 NOC4L NPM3 NSMF NT5C2 NUP93 OPHN1 PAIP2B PBDC1 PCMTD2 PGAM1 PLEKHM1 PLIN3 POMT1 PPP2R2A PRICKLE3 PRIMPOL PRMT2IP PSMB3 PSMD14 PTS R3HDM2 R3HDM4 RAB1A RAB7A RASA2 RBBP8 RBM7 RELB RHOA RNASEK RNF2 RNF40 RSRC1 S100A11 SCFD2 SCRN3 SELENOT SERBP1 SKIC8 SLC12A7 SLC7A11 SLF2 SMIM12 SMNDC1 SNRNP40 SNRPB SNRPD1 SNRPD3 SNRPE SNRPF SNRPG SOD1 SPATA2L SPATA7 SRP54 SRSF2 SSBP1 STIMATE-MUSTN1 STX6 SURF4 SUV39H2 TATDN2 TBC1D10A TBC1D5 TCEANC TDG TGIF1 THAP6 THAP9 THUMPD3 TIMM10 TIMM17A TMEM178A TMEM185A TNFRSF10B TNFRSF10D TNRC6B TRAF3 TRAF7 TUBA1C TUBB4B UBA6 UBE2D3 UBE2N UBE2S UBN2 VMP1 VPS35L VPS41 XPO6 YPEL3 YWHAH ZC3H15 ZFYVE21 ZNF280D ZNF391 ZNF395 ZNF598 ZNF740 ZNG1F ZXDA ZXDB

Column: CAS-116-3066-s010.xlsx-Colon_down-Colon_M_137
Genes (74): ACOX2 AHCY ANAPC1 AP4M1 ASB16 ASCC3 ATL1 CCNJ CEP83 CHUK CLP1 COA7 DCAF13 DDX52 DKC1 DNAJC2 EMC1 EXOSC5 FARSB FASTKD5 GART GGCT GNL3 HPRT1 IFT172 KCNMB3 LSG1 MIMS1 MIOS MRPL3 NIP7 NOL11 NSUN2 PAICS PDE12 PIGW PLAA POLR1B POLR1C PPA1 PPAT PRDM4 PRPF19 PSME3 PTDSS1 PTRH2 PUM3 QTRT2 RABGGTB RIOK2 RNF6 RPL22L1 SEC23IP SF3B3 SOCS4 SPRTN SRSF6 SSRP1 TBC1D13 TCEAL9 TIGAR TIMM8A TMED5 TOR1A TRAP1 TRIM45 UBTF UTP18 UTP3 VPS26B WDR89 WNT5B ZNF121 ZW10

Column: CAS-116-3066-s010.xlsx-Colon_down-Colon_M_15
Genes (708): AAMDC ABTB1 ACBD4 ACBD6 ACLY ACOX2 ACSL3 ACTR1B ACTR3 ADAM17 ADHFE1 AFDN AGFG1 AHCY AIMP2 AJM1 ALG10B ALG2 ALG8 ALYREF AMY2B ANAPC1 ANKRD23 ANXA7 AP2B1 AP4M1 APTX ARCN1 ARF1 ARF4 ARFIP2 ARHGDIA ARID4A ARK2N ARMCX4 ARPC2 ARPC5L ARPIN-AP3S2 ASB16 ASCC3 ASH2L ASPH ATF5 ATG14 ATL1 ATP11B ATP13A3 ATP1A4 ATP6V0C ATP6V1C2 ATP6V1G1 ATXN7L1 BACC1 BACE2 BAZ1A BBS2 BICRAL BID BIN3 BIVM BLOC1S2 BNIP1 BRWD1 BRWD3 BTBD1 BTBD8 BZW1 C11orf24 C17orf75 C19orf18 C1QBP C20orf203 C2orf69 C2orf81 C5orf15 C6orf62 CACTIN CALR CANX CAP1 CAPRIN1 CAPRIN2 CAPS2 CARF CCDC121 CCDC159 CCDC191 CCDC57 CCDC7 CCNH CCNJ CCS CD63 CDC123 CDC37 CDC42EP1 CDK2AP2 CDPF1 CENPN CEP250 CEP83 CFAP44 CHCHD2 CHPF CHUK CIAO2B CKAP4 CLP1 CLPTM1L CLTA CMC2 CNIH1 CNOT9 CNTRL COA7 COG1 COPA COPB1 COPB2 COPG1 COPS7B COPZ1 CPLANE2 CPSF3 CRELD2 CSAD CSNK1G2 CTDP1 CTNNA1 CUL3 CUL4B CUL9 CXXC5 CYP2E1 DAD1 DAZAP1 DCAF13 DCAKD DDOST DDX51 DDX52 DERL2 DET1 DGCR8 DGKD DHFR2 DIABLO DIS3L DKC1 DNAI7 DNAJB11 DNAJB9 DNAJC1 DNAJC2 DNAJC3 DNMT1 DOT1L DPY19L4 DR1 DRC3 DXO DYRK1B E2F3 EARS2 EDEM3 EFCAB7 EHMT2 EI24 EIF2AK3 EIF2B2 EIF4E EIF5A EIF5AL1 ELK1 EMC1 EMC3 EMC4 EMC7 ENDOV ENO1 ENO4 ENTPD7 EPRS1 ERCC6 ERH ERLEC1 ERP44 ETFBKMT EXOC3 EXOC4 EXOSC4 EXOSC5 EZH1 FAM185A FAM199X FAM217B FAM91A1 FARSB FASN FASTKD5 FAXDC2 FBXL20 FBXL4 FBXO5 FICD FIZ1 FNDC3B FPGT-TNNI3K FRS3 FXN GANAB GAR1 GART GATAD1 GATAD2A GATC GDI2 GGCT GIGYF1 GMPPB GNAI3 GNB2 GNL3 GNPNAT1 GOLGA1 GOLGA8A GOLGA8B GOLGA8N GOLGA8R GPER1 GRPEL1 GSAP GSTM2 GTF2B GTF2H4 GTPBP2 GYG2 H2AZ1 HDGF HDLBP HERPUD2 HEXIM2 HIVEP1 HM13 HMGN3 HNRNPAB HNRNPH1 HNRNPK HPRT1 HSD17B10 HSD17B12 HSFX1 HSP90B1 HSPA5 HYOU1 IER3IP1 IFIT1 IFNAR1 IFT172 IFT27 IFT80 IKZF2 IL11RA ILF2 ING4 INTS1 IRAK1 IRAK1BP1 IRF2BP1 ITIH4 JTB KAT6B KBTBD6 KBTBD7 KBTBD8 KCNMB3 KDELR2 KDELR3 KEAP1 KIF2A KLHDC1 KLHL27 KLHL33 KPNA2 L3MBTL1 LAPTM4B LARP1B LAT LDHA LHPP LMAN1 LMAN2 LMLN LRP8 LRRC27 LRRC37B LRRC59 LRRC75B LSG1 LTAP1 LYSMD3 LZTFL1 MAGOH MAGT1 MAN1A1 MANF MAP2K5 MAP6D1 MAPKAPK2 MARCHF5 MARVELD1 MAU2 MCOLN3 MED8 MFAP3 MFSD12 MIF MIMS1 MIOS MMADHC MMGT1 MMP11 MOB1A MROH7 MRPL14 MRPL3 MRPL47 MRPS10 MTA1 MTA2 MXD4 MYDGF MYH9 MZT1 N4BP2L2 NACC1 NBPF11 NECTIN2 NFE2L2 NFKB1 NFKBIB NFYA NIBAN2 NICN1 NIP7 NKRF NLRX1 NME1 NME1-NME2 NME2 NOC4L NOL11 NOP10 NOPCHAP1 NPEPL1 NPHP3 NPM3 NRBP2 NSMF NSUN2 NT5C2 NUCB2 NUMA1 NUP88 NUP93 NXT2 OGG1 OPHN1 ORAI1 OSTC P4HB PAICS PAIP2B PATZ1 PBDC1 PCMTD2 PDE12 PDIA3 PDIA4 PDIA6 PGAM1 PGM3 PICALM PIGC PIGT PIGW PJVK PLAA PLEKHM1 PLIN3 PNPLA3 POLR1B POLR1C POMT1 PPA1 PPAT PPIA PPIB PPIH PPIL4 PPM1G PPOX PPP2R2A PPP4R2 PRDM4 PRDX4 PREB PRICKLE3 PRIMPOL PRKAR2A PRMT2IP PRPF18 PRPF19 PRR12 PSMA4 PSMA5 PSMB2 PSMB3 PSMB7 PSMC4 PSMD1 PSMD13 PSMD14 PSMD3 PSME3 PTDSS1 PTGR3 PTP4A2 PTRH2 PTS PUF60 PUM3 PYROXD2 QTRT2 R3HDM2 R3HDM4 RAB1A RAB2A RAB5A RAB7A RABGGTB RABL3 RAD51D RANBP10 RARS1 RASA2 RBBP8 RBM7 RCC1 RCOR3 RELB RELL1 RHOA RHOU RIOK2 RNASEK RNF114 RNF2 RNF208 RNF220 RNF40 RNF6 ROCK2 RPL22L1 RPL26L1 RPN1 RPN2 RPUSD3 RRP36 RSPRY1 RSRC1 RSRC2 RTN4 RTTN RXRB S100A11 SCAF4 SCD SCFD2 SCRN3 SCYL2 SDF2 SDF2L1 SDR39U1 SDSL SEC22B SEC23IP SEC24A SEC61A1 SEC61B SEC61G SELENOF SELENOK SELENOT SERBP1 SERP1 SERTAD2 SF3B3 SH3GLB1 SHMT2 SHQ1 SIAH1 SIKE1 SIN3B SKIC8 SKIL SLC12A7 SLC17A9 SLC2A11 SLC33A1 SLC35B1 SLC35D4 SLC38A10 SLC38A12 SLC39A7 SLC7A11 SLF2 SMC5 SMIM12 SMNDC1 SND1 SNRNP40 SNRPB SNRPD1 SNRPD3 SNRPE SNRPF SNRPG SNW1 SOCS4 SOD1 SPATA2L SPATA7 SPCS2 SPRED1 SPRTN SRP54 SRPRB SRSF2 SRSF6 SSBP1 SSR1 SSRP1 ST6GALNAC4 STIMATE-MUSTN1 STK17A STK4 STKLD1 STRN STT3A STT3B STX12 STX6 SUN1 SURF4 SUV39H2 TAB1 TAF9 TATDN2 TBC1D10A TBC1D13 TBC1D5 TCEAL9 TCEANC TCHP TDG TGIF1 THAP6 THAP9 THUMPD3 TIA1 TIGAR TIMM10 TIMM17A TIMM23 TIMM8A TIPRL TM2D2 TMED10 TMED2 TMED3 TMED5 TMED7 TMED9 TMEM11 TMEM178A TMEM185A TMEM214 TMEM39A TMEM80 TMEM9 TNFRSF10B TNFRSF10D TNRC6B TOMM34 TOP1 TOR1A TOR1AIP2 TRAF3 TRAF7 TRAM1 TRAP1 TRIAP1 TRIM27 TRIM45 TSC1 TSC2 TSNARE1 TTLL3 TTLL4 TUBA1C TUBB4B TUT7 TXNL4A TXNRD2 TXNRD3 UBA6 UBE2D3 UBE2N UBE2S UBN2 UBR7 UBTF UCHL3 UCHL5 UFM1 UGGT1 UNKL UROD USP38 USP40 USP6NL UTP18 UTP3 VAMP2 VCP VIPAS39 VMAC VMP1 VPS26A VPS26B VPS35L VPS41 WDR27 WDR89 WNT5B XPO6 XRCC5 XRCC6 XYLT2 YES1 YME1L1 YPEL3 YWHAH ZBTB33 ZBTB45 ZC3H15 ZC3H6 ZCWPW1 ZDHHC20 ZFAND6 ZFYVE21 ZKSCAN3 ZMYM3 ZNF121 ZNF182 ZNF205 ZNF251 ZNF280D ZNF316 ZNF345 ZNF354A ZNF354B ZNF391 ZNF395 ZNF444 ZNF491 ZNF500 ZNF517 ZNF534 ZNF554 ZNF561 ZNF562 ZNF566 ZNF574 ZNF579 ZNF598 ZNF606 ZNF628 ZNF672 ZNF737 ZNF740 ZNF76 ZNF775 ZNF776 ZNF800 ZNF846 ZNF862 ZNF865 ZNF883 ZNG1E ZNG1F ZRANB2 ZSCAN21 ZSWIM6 ZW10 ZXDA ZXDB

Column: CAS-116-3066-s010.xlsx-Colon_down-Colon_M_151
Genes (61): ADNP2 ANKLE2 AREG B4GALT5 BET1 CCDC71L CCNL1 CCNT1 CDAN1 CDKN1A CHD1 CMIP CNNM3 DIS3 DROSHA ELL ELL2 ETS2 ETV6 FHL2 HEMK2 HIF1A HMOX1 ITPKC JRK LYN MT1A MT1X MYC NABP1 NAMPT NEK6 PGAP1 PTX3 RBM12B RBM4B RCAN1 RND3 RNF145 RUNX1 SERPINB2 SLC11A2 SNAPC3 SOAT1 SOD2 SRA1 STAG3 STX5 TEX261 TIGD1 TMEM165 TMEM42 TRIM52 UBASH3B UGCG WBP11 WTAP ZFP36L2 ZFP62 ZNF30 ZNF572

Column: CAS-116-3066-s010.xlsx-Colon_down-Colon_M_299
Genes (38): ARTN ASMTL ASS1 BEAN1 CHAC2 CISD2 CSTB FAM174C GPATCH8 GPRIN1 HSD3B7 ISOC1 JPT1 LMNB2 LSM7 METTL14 MPLKIP NUDT15 PAXX PIGF POLI PPP1R14B PYCR1 RHPN1 RNF146 RRAGB SFT2D1 TBCEL TNRC6C TNS4 TRAF2 TRIM39 TUBE1 ZFP28 ZNF177 ZNF415 ZNF496 ZNF559

Column: CAS-116-3066-s010.xlsx-Colon_down-Colon_M_310
Genes (251): AAR2 ABHD17B ABI1 ABLIM2 ACAP2 ACOT2 ACVRL1 ADGRG1 ADIPOR1 ADRA2A AGPAT5 ALAS1 ANAPC16 ANKRD39 ANKS3 ANKS6 ANXA2 APAF1 APMAP ARL6IP1 ARPC1B ARPC3 ASRGL1 ATG3 ATP1B3 BCAP31 BCL10 BLVRB BST1 C1GALT1 CAPZA1 CARD16 CASP1 CASP10 CASP8AP2 CBY1 CCDC30 CCDC66 CCNL2 CCRL2 CDA CDK7 CEMIP2 CEP162 CEP44 CFAP20 CILK1 CLDN1 CLIC1 CLIC6 CNOT8 COPS7A CPD CTH CUEDC2 CXorf38 CYRIB CYSTM1 CZIB DACH1 DHX35 DIAPH1 DMTF1 DNAJC19 DNMT3A DOK1 EAF1 EBPL EHD4 EIF2D EIF4ENIF1 EML4 ENOPH1 EPHA2 ERCC3 F11R FAM107B FAS FBH1 FIP1L1 FKBP1A FRMD4B FUT8 FZD8 G6PD GABRE GCA GCH1 GLRX GNG5 GPHN HIRIP3 HMGA1 HMGB2 HMOX2 ICOSLG IL36R IL7 INPP1 INPP5E IPMK IVNS1ABP KAT7 KCTD4 KIAA0753 LACTB LAMTOR5 LBR LENG8 LIMK1 LIN7C LITAF LRRC47 LRSAM1 LUC7L3 MACROH2A1 METTL22 MIS18BP1 MLKL MPZL2 MRPL10 MTERF2 MTNAP1 MTSS1 MYL12A MYL12B MYO1B MYO1E NDUFAF7 NECAP1 NECAP2 NIPA2 NISCH NRBP1 NT5C3A NT5M NUDCD3 NUDT4 NUDT4B NUP50 OSTF1 PAFAH1B2 PARP16 PDCD7 PDLIM1 PGD PHLDA2 PIGP PLA2G15 PLA2G7 PNISR PNP POGZ POLB POR PRDM11 PRKRIP1 PRRT2 PRX PTBP3 PTP4A1 PUS10 R3HCC1 RAB20 RCOR1 RNF214 RPRD2 S100A16 SCARB1 SCARF1 SEC11A SEPTIN11 SGF29 SGPP1 SGSM2 SH3BGRL3 SH3KBP1 SINHCAF SLC1A5 SLC2A1 SLC31A1 SLC71A2 SLCO5A1 SNAPIN SNRNP70 SNTB1 SOX4 SP140L SRSF9 SSTR2 SUPT20H TAGLN2 TALDO1 THYN1 TMA7 TMEM120A TMEM17 TMEM258 TMEM268 TMEM33 TMEM38B TMSB10 TMSB4X TNFRSF10A TNFRSF11B TOM1 TOM1L2 TOPBP1 TP53I11 TPK1 TPM3 TRMT10B TSPAN13 TSPOAP1 TXNDC12 TXNDC9 TYRP1 UBAP2 UBOX5 VN1R1 VPS45 WASHC3 WDFY1 WDR48 WIPI1 XRCC1 YWHAE ZER1 ZFP2 ZFP90 ZKSCAN7 ZNF133 ZNF135 ZNF16 ZNF217 ZNF32 ZNF362 ZNF48 ZNF501 ZNF502 ZNF528 ZNF546 ZNF585A ZNF585B ZNF622 ZNF641 ZNF658 ZNF777 ZNF875 ZSCAN26 ZSCAN30

Column: CAS-116-3066-s010.xlsx-Colon_down-Colon_M_347
Genes (33): ALOX5 APBB1IP BASP1 BATF CCL18 CD53 CD68 CMTM7 EMILIN2 FZD10 IL2RA KCNK13 LAPTM5 LCP1 PIK3R5 PREX1 RAB33A RHBDF2 RIPOR2 SELL SH2B3 SIGLEC10 SIGLEC12 SIGLEC7 SLA SLCO3A1 SNX10 SOCS1 TBXAS1 TNFSF8 TREML2 TTYH3 XPNPEP2

Column: CAS-116-3066-s010.xlsx-Colon_down-Colon_M_358
Genes (286): ABCA7 ABRACL ACKR2 ACOXL ACP3 ADM2 AMMECR1 AMPD2 AMPD3 ANGPTL6 ANKAR ANKRD22 ANPEP AOAH AP1S3 APOBR APOC1 APOE AREL1 ARHGAP27 ARHGAP4 ARHGAP45 ARHGEF2 ARID3B ASTL ATAD2 BIN2 BLOC1S3 BMP2 BMX BRCA2 BTRC C16orf54 C1orf74 C2orf42 C2orf76 C4BPB C6orf141 CABP4 CAPG CARD10 CASP8 CCDC88B CCDC88C CCL20 CD320 CDC6 CDCP1 CEACAM3 CELSR3 CEP126 CHST13 CLCN5 CLDN23 CLDN9 CORO7 CSK CTSS CXCL1 CXCL3 CXCL5 CXCR3 CYBA DAGLB DAP DBF4 DCP2 DDIAS DDX39A DEF6 DENND1C DENND2D DOCK5 DTX4 E2F2 ELF4 EML6 ENPP2 ERP27 EZH2 F3 FABP5 FAM110A FAM204A FMN1 FOXJ1 GALNT6 GCHFR GCNT1 GDF15 GGA3 GMIP GPR143 GPR160 GPR55 GPRC5A GRIN2D GRK2 GRK6 GTF2H5 GUSB H4C11 HAL HID1 HIP1R HK2 HOXD1 HPSE HYAL1 HYPK ICA1 ICAM3 ID1 ID3 IFT52 IGFBP2 IL18 IL1R2 IL23R IL2RG IL32 IRAG2 IRF7 IRF8 ITGB4 ITPR3 KCNE3 KCNK1 KCNQ1 KIAA1217 KIR2DL4 KLF4 KLK2 KLK3 KREMEN1 KREMEN2 LAMA1 LAMC3 LEF1 LGALS9 LIPM LMNB1 LPAR2 LPAR3 LRCH4 MAST3 MCTP2 MCUR1 MEN1 METTL16 MGAT3 MLXIPL MMP1 MMP10 MOV10 MPZL3 MSMB MTMR14 NBEAL2 NEK8 NEURL3 NFE2L3 NFKBIE NHERF1 NLRP2 NOSTRIN NT5DC4 NUAK2 OSBPL3 OTULINL PARP12 PASK PBX4 PCGF6 PDE6G PEX3 PITPNM1 PKD2L1 PLBD1 PLCG2 PLSCR4 PLXNA2 PRAG1 PRKCD PRR5 PRSS21 PSD4 PTK2B PTPN22 PTPN6 PTPRJ PTPRO PYCARD RAB43 RABIF RAPH1 RBM47 RELL2 REN RETREG1 RFX5 RHBDD1 RIPK3 RNASET2 RPH3AL RPS6KA1 RUBCNL S100A10 SAMD5 SAP25 SCO2 SDR16C5 SEL1L3 SEPTIN8 SERPINA1 SH2D1B SH3BP1 SLC12A8 SLC16A13 SLC19A1 SLC25A22 SLC25A43 SLC26A8 SLC35F2 SLITRK6 SMIM5 SMOC1 SNX8 SOWAHD SOX9 STAC3 STAMBPL1 STK17B STX3 STXBP2 SULT1A3 SULT1A4 SULT1B1 SUSD1 SYK TBC1D10B TBC1D14 TBC1D2 TBC1D30 TCIRG1 TEC TECPR1 TET3 TEX11 TIGD3 TLCD1 TMC6 TMEM150B TMEM176A TMEM176B TMEM236 TMIGD2 TMPRSS13 TMPRSS3 TNFRSF11A TNIP3 TNRC6A TOR4A TPST2 TRABD TRAF4 TRIM14 TRIM41 TSKU TTLL10 TYK2 UCP2 UNC5B UNC93B1 USF1 VAMP8 VAV3 VDR VOPP1 VPS37B VPS9D1 WDR37 ZC3H12D ZDHHC24 ZNF24 ZNF267

Column: CAS-116-3066-s010.xlsx-Colon_down-Colon_M_361
Genes (56): ARHGAP11B ASPM AURKB BIRC5 BLM BUB1 BUB1B CDC25C CDC45 CDCA2 CDK1 CENPA CENPF CENPK CEP152 CEP55 CKAP2 CKAP2L CRIPTO DEPDC1 DLGAP5 E2F8 ESPL1 HJURP HMMR IQGAP3 KIF14 KIF18B KIF20A KIF23 KIF2C KNL1 MELK MKI67 NCAPG NEK2 NUSAP1 PBK PCLAF PIMREG PKMYT1 POLQ PRR11 RRM2 RTKN2 RUMY1 RUMY4 SLC28A3 SPC25 TDP1 TOP2A TPX2 TROAP TTK UBE2C ZNF724

Column: CAS-116-3066-s010.xlsx-Colon_down-Colon_M_362
Genes (47): ANLN APOBEC3B ARHGAP11A AURKA BORA CCDC134 CCNE2 CDC20 CDCA3 CDCA8 CEP85 CHEK2 DEPDC1B DIAPH3 ESCO2 EXO1 FOXM1 GINS2 GTSE1 H3C8 KIF4A KIFC1 KNSTRN LIG1 NCAPH NDC80 NEIL3 NUF2 NUP210 ORC1 ORC6 PARPBP PCSK9 RDM1 RECQL4 RIBC2 RMI2 RUMY2 SAPCD2 SGO1 SKA1 SKA3 STIL TACC3 TONSL TP73 ZWINT

Column: CAS-116-3066-s010.xlsx-Colon_down-Colon_M_363
Genes (27): ACTL8 ASF1B BRIP1 CCNB2 CDT1 CENPM CLSPN COQ8A CRIP1 DTL ELAVL2 FAM111B FANCA GLYATL1 HASPIN HELLS KLK12 KNTC1 MCM10 MYBL2 PAQR4 RAD51 RAD54L TEDC1 TYMS UHRF1 ZNF695

Column: CAS-116-3066-s010.xlsx-Colon_down-Colon_M_365
Genes (21): CCNE1 CCNF CDCA5 CDKN3 E2F1 E2F7 ECT2 EME1 GINS4 POC1A POLD1 PTTG1 RCC2 SPAG5 SURF6 TEDC2 TFDP1 TIMELESS TK1 TTF2 WDR62

Column: CAS-116-3066-s010.xlsx-Colon_down-Colon_M_371
Genes (47): ADAM8 ADGRE1 ADORA1 BEND7 CCR3 CD300LF CD48 CD7 CKB CLC CSF2RB CTSC CXCL10 CXCL11 CXCL9 F2R FGF11 GBP5 IDO1 ITGAX ITPRIPL1 KISS1R KLHDC7B LAMP3 MATK MSC MTFR1L MYO1G OR2I1 PDE7A PLAT PLAU PTPN7 RAC2 RASGRP3 RASSF5 RHOH S1PR4 S1PR5 SEMA4A SLAMF1 ST8SIA4 STAP1 STIM2 TMEM154 UBD ZBTB32

Column: CAS-116-3066-s010.xlsx-Colon_down-Colon_M_420
Genes (21): ARF6 B3GNT2 B3GNT5 C3orf38 CDC42 CYFIP1 EOLA2 GCLM LEMD3 MAP3K13 OXSR1 PLEKHF2 RNF138 SERPINB1 SYAP1 TFRC TUFT1 UBE2A UBE2D2 WSB2 YWHAZ

Column: CAS-116-3066-s010.xlsx-Colon_down-Colon_M_44
Genes (281): AACS ABCF3 ACVR1B ADAMTS14 ADAT3 ADORA2B AFMID ALDH16A1 ALDH18A1 ALDH4A1 ALG5 ALPG APEX2 ARTN ASMTL ASS1 ATP13A2 ATP6V0B AXIN1 B4GALT7 BAK1 BATF2 BAX BCL2L1 BCO1 BEAN1 BEND3 BLOC1S4 BOLA2 BOLA2B C19orf73 C5 CANT1 CAPN15 CASP2 CCDC93 CCN6 CCNK CD164L2 CD1D CDC25A CDK11A CHAC2 CHKA CISD2 CLIP2 CLK3 CNIH3 COASY COMTD1 COQ2 CSTB CYB561 DBI DCTPP1 DCUN1D4 DDX41 DENND2C DGKE DHCR24 DNAH14 DNAJC5 DOLK DPP3 DPP9 DRC8 DSTYK EEFSEC EFNA1 EIF6 ELOVL1 ELOVL6 ELP2 ETV2 ETV7 F12 FAM174C FAM177A1 FBXL19 FGL2 FNDC10 FRG1 FRMD8 FURIN G6PC3 GAK GALE GET3 GFOD2 GFPT1 GFUS GGA1 GMDS GMPPA GPAA1 GPATCH3 GPATCH8 GPR157 GPRIN1 GSS H2AC25 HDHD5 HPCAL1 HPS6 HSD3B7 IFI35 IGF2BP2 IKBKE IL17D IL17RA IMPA2 IPO9 ISOC1 ITPA JMJD4 JPT1 KCTD14 KCTD5 LIMK2 LIPG LMNB2 LPCAT3 LSM7 LYPLA2 MAP2K2 MARK2 MATCAP1 MBOAT7 MDC1 MEAF6 MECR MED24 METTL14 MICALL2 MIP MOCOS MOCS3 MOGS MPLKIP MRAP2 MROH6 MRPL23 MTFP1 MTG1 MTMR3 MUC1 MVP N4BP1 NANS NAPRT NCLN NDOR1 NECTIN1 NEUROG3 NICOL1 NLRC5 NOSIP NPW NSDHL NUDT15 ORC3 OSBPL1A OXCT1 PAXX PDF PDIA5 PDSS1 PGAP6 PI4KB PIGF PLPP5 PNKP PODXL2 POLI POLR2H PPP1CA PPP1R14B PPP1R21 PPP5C PROSER1 PSMB10 PSMB8 PSMB9 PSME1 PSME2 PSMG3 PYCR1 PYCR3 RAB15 RALY RBMX2 RCE1 RER1 RHPN1 RMDN3 RNF146 RRAGB RRBP1 RSAD1 RTN4R RUFY2 S100P SACK1G SCAMP4 SENP7 SESN2 SF3B4 SFT2D1 SFXN5 SH3BP2 SIRT6 SIRT7 SLC25A15 SLC25A39 SLC27A4 SLC35A2 SLC35A4 SLC35C1 SLC38A5 SLC39A8 SLC50A1 SLC52A2 SLC61A1 SLC8B1 SLX1A SMCO4 SMPD2 SPRN SPSB2 SQOR SYNGR2 TAP1 TAP2 TAPBP TAX1BP3 TBCEL TELO2 TEP1 TFR2 THEM6 TIMM13 TJP2 TLCD2 TM9SF4 TMED6 TMEM234 TMX2 TNK1 TNRC6C TNS4 TOE1 TOR3A TRAF2 TRIM11 TRIM21 TRIM39 TSEN34 TSEN54 TSPAN17 TSPO TTF1 TUBE1 TXNDC17 UBALD2 UBN1 URM1 VAV2 VWA5A WRNIP1 XPNPEP1 ZBED4 ZCWPW2 ZFP28 ZMAT1 ZNF177 ZNF276 ZNF287 ZNF34 ZNF415 ZNF496 ZNF559

Column: CAS-116-3066-s010.xlsx-Colon_down-Colon_M_465
Genes (52): ABHD10 ALPK1 APOL6 ATP2A2 B3GAT3 BCL3 CD82 CDC7 CDK2 CHAF1B CLSTN3 CPSF4 CSNK1D CTNNB1 DNAJC25 EML3 FLOT2 HELB HELZ2 HILPDA HIVEP3 HNRNPF HRH1 HSD17B7 INTS10 IRF1 LDLR LTBR MTHFR NARF NOD1 NUCB1 POLD3 PPARD RAB27A RASL11A RDH10 RFC2 SBNO2 SECTM1 SETDB2 SHC1 SLC22A4 SLC39A1 SLC39A14 SULF2 SUSD6 TEAD4 TNFRSF1A TNFSF14 TNIP2 YIPF1

Column: CAS-116-3066-s010.xlsx-Colon_down-Colon_M_491
Genes (56): ACLY ADHFE1 ALG8 AMY2B C19orf18 CALR COPB1 CSAD DNAI7 DNAJC1 EDEM3 EIF2AK3 ERP44 FASN FRS3 GDI2 GIGYF1 GYG2 L3MBTL1 LAPTM4B LRRC27 LYSMD3 MAU2 NFYA NUCB2 PATZ1 PDIA3 PDIA4 PDIA6 PNPLA3 RNF114 RPN1 RPN2 RXRB SCD SELENOK SERP1 SIKE1 SKIL SLC33A1 SND1 SPCS2 STK17A STKLD1 STT3A STT3B TM2D2 TMED2 UGGT1 UNKL UROD ZBTB33 ZKSCAN3 ZMYM3 ZNF500 ZNF517
